Paper: PMC11755921
Gene lists read by software from the paper's tables and supplementary files (Rummagene). Names were converted to human gene symbols, whatever the organism studied; row order is not kept.

Column: 13046_2025_3294_MOESM2_ESM.xlsx-Ark1-gene_symbol
Genes (81): AKAP3, AKAP4, BRDT, CAGE1, CALR3, COX6B2, CSAG1, CT45A1, CT47A1, CT83, CTAG1A, CTAG1B, CTAG2, CTCFL, CTNNA2, DKKL1, DMRT1, FAM133A, FBXO39, FMR1NB, FTHL17, GAGE12B, GAGE2A, HORMAD1, HSPB9, IL13RA2, LDHC, LEMD1, LY6K, MAEL, MAGEA1, MAGEA11, MAGEA12, MAGEA2, MAGEA3, MAGEA4, MAGEB1, MAGEB2, MAGEC1, MAGEC2, ODF2, OIP5, PAGE1, PAGE2, PAGE2B, PAGE5, PASD1, PBK, PLAC1, POTEA, POTEB, POTEE, POTEF, PRAME, PRSS50, RGS22, RIGI, SPA17, SPANXB1, SPANXC, SPANXD, SPANXN1, SPANXN4, SPATA19, SSX1, SSX2, SSX3, SSX5, TDRD1, TDRD9, TEKT5, TEX14, TFDP3, TLR3, TSSK6, TULP2, XAGE1A, XAGE1B, XAGE2, XAGE5, ZNF165
